Paper: PMC11719893
Gene lists read by software from the paper's tables and supplementary files (Rummagene). Names were converted to human gene symbols, whatever the organism studied; row order is not kept.

Column: cells-14-00041.nxml-Table_4-Target
Genes (6): EGFR, ERBB2, GPC3, MSLN, MUC1, ROR1
